Paper: PMC5766673
Source: Rummagene, which extracts columns of genes from supplementary tables. Genes are given as human symbols even where the study used another organism, and not in the table's order.

Column: DataSheet1.DOCX-0-Housekeeping_Gene
Caption: quantitative PCR with self-designed primers (Tech Dragon Ltd., Hong Kong). Primer sequences (see Supplementary **Table**)  Click here for additional data file
Genes (24): ADGRE5, BMP1, CAST, CD40, CMTM1, ERBB2, FGF10, GAPDH, GLMN, HRH1, IFNAR1, IK, IL1R1, IL4R, LEPR, NFATC3, NFKB1, NFRKB, NFX1, SCUBE1, STAT3, TLR6, TOLLIP, TRAP1

Column: fphar-08-00962.nxml--Gene_ID; fphar-08-00962.nxml--Gene
Caption: To illustrate the functional roles of the identified Ca**2**  Association of the validated calcium-modulated genes with five important RA pathogenesis factors. Genes were categorized by pathogenic factors (enhancement or inhibition) through the use of NCBI databaseBMP1CASTCD40CMTM1ERBB2FGF10IFNAR1IL1R1IL4RLEPRNFATC3NFKB1NFRKBSTAT3TLR6TOLLIPTRAP1ADGRE5HRH1SCUBE1GLMNIKNFX1
Genes (23): ADGRE5, BMP1, CAST, CD40, CMTM1, ERBB2, FGF10, GLMN, HRH1, IFNAR1, IK, IL1R1, IL4R, LEPR, NFATC3, NFKB1, NFRKB, NFX1, SCUBE1, STAT3, TLR6, TOLLIP, TRAP1
